Paper: PMC13399511
Source: Rummagene, which extracts columns of genes from supplementary tables. Genes are given as human symbols even where the study used another organism, and not in the table's order.

Column: JOA-9999-0-s001.docx-1-Primary_antibodies
Genes (9): BCL11B, CALR, EOMES, RBFOX3, RELN, SNAP25, SOX2, SOX5, TBR1
